Source: Rummagene, which extracts columns of genes from supplementary tables. Genes are given as human symbols even where the study used another organism, and not in the table's order.

Genes (23): ERGIC1, INTS1, KDM3B, LEMD2, LPGAT1, MOSPD3, NET1, NOC2L, OTULINL, RBM47, RMP64, SCCPDH, SMPD4, STING1, TMEM120A, TMEM14C, TOR1AIP2, URB2, UTP15, WDR33, WDR43, WDR75, ZMIZ2
Column: pone.0325672.s006.xlsx-Sheet1-Unnamed_2

Genes (1116): AAGAB, ABCA8, ABCB10, ABCC8, ABCE1, ABCF1, ABHD13, ABI2, ABL2, ACACA, ACACB, ACAD10, ACAD9, ACADM, ACAP1, ACAP2, ACSF2, ADCK2, ADCY5, ADGRL2, ADI1, ADORA2A, AEBP1, AFAP1, AFF4, AGAP1, AGFG1, AGFG2, AHNAK, AIG1, AK1, AKIRIN2, AKNA, AKR1C3, AKT3, ALG8, AMY1A, AMY1C, AMY2A, AMY2B, ANKH, ANKRD12, ANKRD13A, ANKRD17, ANKRD28, ANKRD44, ANXA1, ANXA11, AOC3, AP1AR, AP1M1, AP2M1, AP3D1, AP4E1, AP4M1, APBB1, APOH, APOL1, ARAP2, ARHGAP45, ARHGEF40, ARID5A, ARIH1, ARL10, ARL17B, ARL3, ARL4A, ARL6, ARPC3, ARRDC2, ARX, ASB1, ASS1, ATF2, ATF6B, ATG2A, ATG7, ATP2A3, ATP2B1, ATP5F1E, ATP6AP1, ATP6AP2, ATP6V0A2, ATP6V0E2, ATP6V1G1, ATPAF1, ATXN1L, ATXN2, ATXN3, AVL9, AZIN1, B3GAT3, BABAM1, BACE2, BAG6, BAHD1, BAIAP2, BAIAP3, BBX, BCAT1, BCL2L13, BCL3, BCL7B, BCR, BDH1, BEX4, BICD1, BLCAP, BLMH, BLOC1S2, BMERB1, BMP2, BOD1, BRI3, BRWD3, BSPRY, C11orf96, C1QA, C1QTNF1, C1QTNF7, C1R, C1S, C2CD4A, C2CD4B, C3, C3orf38, C9orf78, CA12, CA8, CABIN1, CACNA1C, CACNA2D1, CACNA2D2, CAD, CADPS2, CALM3, CALY, CAPN5, CASC3, CATSPER2, CBL, CBLB, CBX6, CC2D1B, CCDC3, CCDC40, CCDC74A, CCL14, CCL21, CCNT1, CD74, CD99L2, CDC27, CDC34, CDC42BPB, CDC73, CDH19, CDK13, CDK2AP2, CDK5RAP2, CDK6, CDK9, CDKN1A, CDKN2AIP, CEACAM1, CEBPZOS, CEL, CELA2A, CELA2B, CELA3A, CELA3B, CELF2, CELF6, CEP126, CEP97, CERT1, CETN2, CFAP90, CHD6, CHFR, CHKB, CIAO2A, CIITA, CIRBP, CIRSR, CKB, CKS2, CLDN1, CLDN10, CLIP4, CLMN, CLPP, CLPS, CLSTN2, CMTM4, CNOT3, CNOT4, CNPY4, CNTNAP1, COA1, COBL, COG3, COG5, COL12A1, COL16A1, COL5A3, COLEC11, COLGALT1, COX15, CPA1, CPB1, CPEB1, CPLANE1, CPLX2, CPPED1, CREB3, CREM, CRIP2, CRMP1, CRY2, CRYL1, CSDE1, CSGALNACT2, CSKMT, CSNK1A1, CSNK1D, CSNK1G3, CSPP1, CTRB1, CTRB2, CTRC, CTRL, CTSL, CTSZ, CUZD1, CXCL14, CYP2E1, CYP4F3, DAAM1, DACH1, DAPK1, DCAF11, DCAF4, DCAF5, DCUN1D4, DDX24, DENND2D, DENND4A, DGKG, DHDDS, DHRS7B, DIAPH1, DICER1, DLEC1, DMAC1, DMAP1, DMRTC1B, DNAJA1, DNAJB9, DNAJC12, DNM1, DOCK7, DPP8, DPYSL2, DRC8, DROSHA, DSE, DUSP18, DUSP5, DVL3, DYNLT1, DYRK4, ECHS1, EDC3, EDNRA, EFCAB12, EFHC1, EIF3E, ELAVL4, ELOVL6, ELP1, EME2, ENTPD2, EPB41L3, EPM2A, EPN2, EPRS1, EPS8, EPS8L2, ERBB3, ERCC1, ERCC8, ERLN, ERMARD, ERP27, ERP44, ESR1, ETNK1, EXOC3, EZH1, EZR, F10, F5, F8, FAABTP, FABP3, FADS2, FADS3, FAH, FAM114A1, FAM135A, FAM174C, FAM177A1, FAM186A, FAM193B, FAM222A, FAM241A, FAM3B, FANCC, FAXDC2, FBN1, FBXL2, FBXL20, FBXL7, FBXO11, FBXO31, FBXO33, FBXO9, FBXW7, FCGR2A, FDFT1, FEM1B, FHIP2B, FMN1, FMN2, FN1, FOXH1, FOXO1, FSTL1, FSTL4, FUBP3, FXR2, FYCO1, GADD45A, GATM, GCH1, GCNT1, GIMAP1, GIT1, GK, GLCCI1, GLRB, GLS, GLT8D1, GLYCTK, GLYR1, GMFB, GMNN, GNAI1, GNAO1, GNB3, GNE, GNL1, GOLGA7B, GORASP2, GOSR1, GP2, GPAT4, GPSM2, GPX2, GPX4, GRIK2, GRINA, GRSF1, GSTA2, GTPBP3, GTPBP6, GUF1, GZF1, H2AX, HADH, HCCS, HDGFL3, HECTD4, HEMK1, HEPH, HERPUD2, HEXA, HEXIM1, HHEX, HIC2, HIF1AN, HIPK2, HLA-A, HLA-DPA1, HLF, HMGXB3, HNF4A, HNRNPLL, HPGD, HSF4, HSPH1, ICE2, ID3, IER5, IFFO1, IFI44L, IFITM2, IFNAR1, IFT172, IFT20, IFT88, IGF2, IGFBP2, IGFBP3, IGFBP4, IGFBPL1, IGFLR1, IGSF5, IKBKB, IL11RA, IL13RA1, IL32, IL6R, ILF3, IMMP2L, IMPA2, ING3, INHBB, INIP, INPP5F, INPPL1, INTS11, INTS14, INTU, IP6K1, IP6K2, IPO9, IQGAP1, IQSEC3, IRAG1, IRAK3, IREB2, IRF1, IRF9, IRGQ, IRX2, ISCA2, ISL1, ISYNA1, ITPR1, ITPRID2, IVNS1ABP, JAK2, JTB, KANK1, KANSL3, KANTR, KBTBD2, KCNB1, KCND3, KCNJ6, KCNK1, KCTD10, KDM1A, KDM2B, KDM4B, KHNYN, KIAA0232, KIAA1217, KIAA1671, KIF22, KLF5, KLF6, KLHDC8B, KLHL18, KLHL27, KLHL3, KLK1, KMT2B, KMT2D, KRT18, KRT8, KXD1, L3MBTL4, LAMA4, LAMTOR4, LANCL2, LAPTM5, LCMT2, LDLRAD2, LGALS2, LGALS3BP, LGR4, LIF, LITAF, LOXL4, LPCAT3, LPIN1, LRP10, LRP12, LRRC14, LRWD1, LSM10, LSM12, LSM14B, LSS, LUC7L3, LYRM7, LYST, LYVE1, MAGED4B, MAK, MAMLD1, MAP1B, MAP2, MAP3K3, MAP4K2, MAP7D3, MAPK10, MAPK8IP3, MARK3, MAVS, MED10, MED13, MED13L, MED22, MED29, MEIS3, METRNL, METTL8, MFSD12, MGAT5, MICAL2, MIDEAS, MIGA2, MLF2, MLLT3, MMRN1, MNT, MNX1, MPG, MPHOSPH9, MPI, MRAP2, MRC1, MRFAP1, MRPL14, MRPL55, MRPS18B, MRPS25, MS4A7, MSL3, MT1E, MT1F, MT1G, MT1H, MT1X, MTA2, MTCH1, MTG2, MTMR2, MTX1, MX2, MXRA7, MYCL, MYLK, MYO10, MYO18A, MYO5A, MYPOP, N4BP2L1, N4BP2L2, NAA38, NAB2, NAGLU, NAP1L2, NAPB, NAT14, NBAS, NBEA, NBEAL2, NBR1, NCALD, NCBP2, NCKIPSD, NCOA3, NDRG1, NDUFA1, NDUFAB1, NDUFS6, NDUFV1, NECTIN2, NGLY1, NINL, NIP7, NIPAL3, NLK, NME7, NMNAT3, NNMT, NNT, NOP56, NOTCH3, NOVA1, NPC1, NPDC1, NPIPA1, NQO1, NR4A3, NRDE2, NRG4, NRIP1, NRP2, NSD3, NSUN4, NSUN5, NT5DC3, NTM, NUDT16, NUMB, NUP210, NUP88, NXF1, NXN, NYNRIN, OCLN, OCRL, ODR4, OGDHL, OGT, OLFM1, ORC6, ORMDL3, OSBPL9, OTUD3, P2RX4, PABPC4, PACS2, PAICS, PAIP2, PAIP2B, PAM, PAN3, PANK2, PASK, PCBP4, PCNT, PCSK2, PDCD11, PDCD6, PDIA4, PDK3, PDLIM3, PDLIM4, PDS5A, PER2, PEX13, PEX26, PFAS, PFDN1, PFKFB3, PFKL, PFN2, PGAM1, PGLS, PGS1, PHF1, PHF20L1, PHF23, PHKG2, PHLDB2, PIBF1, PIEZO1, PIGX, PIH1D1, PIK3C2B, PIK3IP1, PISD, PJA1, PKIG, PKP4, PLA2G1B, PLA2G4C, PLAC8, PLAT, PLCB2, PLD3, PLEKHA6, PLEKHG2, PLEKHG3, PLLP, PLXDC1, PLXNA1, PLXND1, PML, PMPCA, PNISR, PNLIP, PNLIPRP1, PNLIPRP2, PNMA2, PNPLA8, POLE, POLR2J, POM121C, POMT1, POU6F2, PPAN, PPDPF, PPFIBP2, PPP1R11, PPP1R12A, PPP1R12B, PPP1R12C, PPP1R1A, PPP1R2, PPP1R3B, PPP2R1A, PPP2R3C, PPP2R5E, PPP6R2, PRAF2, PREP, PRKAR1A, PRKCH, PRMT2IP, PROM2, PRPSAP1, PRRC2B, PRSS1, PRSS2, PRSS3, PSD, PSD4, PSMA4, PSMB9, PSMC1, PSMC2, PSMD9, PSME2, PTCD3, PTCH1, PTMS, PTPN1, PTPRC, PTPRN2, PWWP2A, PYCARD, PYM1, PYROXD2, QDPR, QTRT1, R3HDM1, RAB11FIP3, RAB26, RAB31, RAB3GAP1, RAB5A, RAB6B, RAB7A, RAD1, RALGPS1, RANGRF, RAP2A, RAPGEF3, RASA4, RASGEF1B, RASGRF1, RASGRP1, RASL12, RBBP6, RBL2, RBM19, RBM28, RBM42, RBM6, RBM7, RBP4, RDH5, REC8, RECQL5, REEP2, REG1A, REG1B, REG4, RER1, REV3L, RFLNB, RGL3, RGPD5, RGS17, RGS4, RHOJ, RIGI, RIMBP2, RIN2, RIPK2, RNASEH2C, RNF115, RNF169, RNF19A, RNF2, RNGTT, RORA, RPH3AL, RPP14, RPS10-NUDT3, RPS12, RPS6KA3, RRAGC, RRM2B, RSKR, RSU1, RTF2, RTL8C, RTTN, RUFY1, RUFY3, RUNX1, S100A10, S100A6, S100PBP, SAFB, SAMD5, SAMD9L, SARNP, SASH1, SAT1, SBNO1, SCAMP2, SCAPER, SCG3, SCN2A, SCN3B, SCYL1, SEC13, SEC24D, SEC61B, SECISBP2, SEH1L, SEMA3G, SEPTIN6, SEPTIN8, SEPTIN9, SERP2, SERPINI2, SESN1, SESN2, SETD3, SETD4, SETD5, SEZ6L, SF3A1, SF3A3, SFMBT1, SFRP1, SFSWAP, SGCD, SGIP1, SGMS1, SH3BP2, SH3D19, SH3GL1, SHANK2, SHARPIN, SHFL, SHISA5, SHMT1, SHPRH, SIK2, SIRT2, SKI, SLA, SLC16A3, SLC16A6, SLC16A9, SLC19A1, SLC1A5, SLC25A1, SLC25A13, SLC25A14, SLC25A27, SLC25A29, SLC25A4, SLC25A42, SLC25A5, SLC27A1, SLC29A4, SLC2A8, SLC30A7, SLC38A12, SLC39A10, SLC43A2, SLC4A4, SLC4A8, SLC66A3, SLC75A1, SLC7A7, SLC8A1, SLX1B, SMARCAD1, SMARCE1, SMG5, SNAPC4, SNF8, SNPH, SNRPB, SNRPC, SNRPN, SNU13, SNX29, SORBS3, SOX9, SP4, SPAG4, SPAG9, SPG7, SPICE1, SPINK1, SPRY3, SPRY4, SPTAN1, SQOR, SREBF1, SRGAP2, SRGAP3, SRP68, SRRT, SS18, ST6GALNAC5, STAB1, STARD7, STAT5A, STING1, SUGT1, SUN2, SUPT6H, SUPT7L, SUSD4, SYCN, SYK, SYP, SYT4, SYT5, SYT7, TACC2, TAF8, TAOK1, TAPT1, TBC1D13, TCF4, TCF7L2, TCTN3, TDG, TDRD3, TDRD9, TECPR2, TENT2, TENT5A, TEPSIN, TFB1M, TFCP2, TFF3, TGFB1I1, THOC2, THOC7, THY1, TIAM1, TIMM10B, TIMM8B, TM4SF4, TMCC3, TMED8, TMEM164, TMEM176A, TMEM179, TMEM205, TMEM236, TMEM41B, TMEM45B, TMEM52, TMEM62, TMEM65, TMEM74B, TMEM94, TMEM97, TMOD2, TMPRSS2, TMX4, TNC, TNFAIP2, TNFRSF21, TNIK, TNIP2, TNPO3, TOM1, TOP2B, TOP3A, TOR1B, TP53INP2, TP53RK, TPM2, TPM3, TRAF3, TRAF3IP2, TRIM24, TRIM33, TRNAU1AP, TRNT1, TSC2, TSHZ2, TSHZ3, TSPYL4, TTC19, TTI1, TTLL6, TUFT1, TXLNA, TXNDC16, UAP1L1, UBA7, UBALD2, UBE2A, UBE2G1, UBE2K, UBE2O, UBE3A, UBR5, UCK1, UGT2A3, UNC13B, UPF3B, UQCC6, USB1, USP13, USP22, USP33, USP36, USP38, USP48, VAMP3, VAT1, VBP1, VGF, VMA21, VPS13C, VPS37A, VPS37B, VPS41, VPS53, VPS8, VSIG10, VTCN1, VWA5A, WBP11, WDR37, WDR76, WNT4, WSB2, XAB2, XPO1, XPO4, XPO6, XRCC6, XTBD1, YIF1A, YIPF2, YWHAB, ZBTB1, ZBTB37, ZBTB4, ZBTB43, ZDHHC11, ZDHHC14, ZEB1, ZEB2, ZFAND2A, ZFR2, ZFYVE26, ZKSCAN1, ZMYND8, ZNF10, ZNF133, ZNF14, ZNF142, ZNF202, ZNF236, ZNF264, ZNF266, ZNF3, ZNF333, ZNF335, ZNF417, ZNF431, ZNF44, ZNF451, ZNF462, ZNF500, ZNF512, ZNF512B, ZNF518B, ZNF618, ZNF638, ZNF706, ZNF761, ZNF766, ZNF8, ZNF814, ZNF830, ZNF84, ZNF846, ZNF891, ZNF92, ZNG1A, ZYX
Column: pone.0325672.s007.xlsx-Sheet1-Unnamed_1

Genes (12): ACTB, CTNNB1, EGFR, EP300, FOXA1, HDAC1, MED1, PRKACG, RBX1, RPS27A, SRC, TP53
Column: pone.0325672.s008.xlsx-Sheet1-Unnamed_6

Genes (14): AFF1, AP3S2, ARF5, CACNA1H, CCNT1, EFHD2, EIF4G1, KCNMB4, LDB3, MRPL41, NOSIP, REEP1, SLC9A8, ZNF618
Column: pone.0325672.s009.xlsx-Sheet1-Unnamed_1

Genes (112): ABCC8, ACSL6, ACTA2, ACTR3, ADGRG5, ADISSP, AKAP10, ANKS1B, ARFGEF3, ARPC1A, ARSB, ARX, ASB13, ATG4A, ATP5PB, BAIAP3, C2CD4A, CACNA1A, CACNB2, CAMK2B, CARD19, CD9, CFC1, CHGA, CLDN4, CLHC1, CNOT7, CSDE1, CXXC4, DCAF10, DGKE, DNAJC10, DNAJC11, DPP6, DYNLT3, EDN3, EFNB3, ERO1B, FABP5, FAM234A, FOXQ1, FRRS1L, GALNT3, GIPR, GNAS, GPD1, GRIA2, HS2ST1, HSF1, HSPD1, ICA1L, ID1, IGFBP4, ILF2, ITGA2, KCNC4, KCNJ6, KCNMA1, KLF5, LCN2, LITAF, LOC102724594, MAP6, MAPK10, MARK3, MFSD2A, MPHOSPH6, MRPL30, MYDGF, NCAM1, NDUFB9, NOL10, NXPE3, OGDHL, OSBPL8, PACRG, PAPSS2, PCDH12, PCGF2, PCSK2, PLEKHG2, POMP, PPP1R1A, REC8, REG3G, RER1, RGS11, RMND1, RNF34, RPL27A, RPS21, RWDD2B, S100P, SCG5, SLC7A8, SMOX, SNPH, SPATA6L, SPRY3, SS18L1, SUMO2, TESK1, TMEM37, TMEM59L, TMSB10, TOR2A, TPM4, TRPC4AP, TSR3, TTR, ZDHHC5, ZFAND2A
Column: pone.0325672.s009.xlsx-Sheet1-Unnamed_9; pone.0325672.s009.xlsx-Sheet1-Unnamed_10

Genes (31): ABCA8, ADGRL2, ATP6V0A2, CA12, CD74, CDH19, CEACAM1, CNTNAP1, EDNRA, ERBB3, IFNAR1, IL13RA1, LRP10, MRC1, NECTIN2, NPC1, NRP2, NUP210, PIEZO1, PLXDC1, PLXNA1, PLXND1, PROM2, SGCD, SLC29A4, SLC39A10, SLC8A1, THY1, TMX4, TNFRSF21, VSIG10
Column: pone.0325672.s010.xlsx-Sheet1-Unnamed_6

Genes (5): CD74, MRC1, NECTIN2, THY1, TNFRSF21
Column: pone.0325672.s010.xlsx-Sheet1-Unnamed_13

Genes (171): ACACB, ACSF2, ADI1, AEBP1, AIG1, AMY1A, AMY1C, AMY2A, AMY2B, AOC3, APBB1, APOH, APOL1, ARHGAP45, ATG2A, ATP6AP1, ATP6AP2, ATPAF1, B3GAT3, BACE2, BMP2, BOD1, C1QA, C1QTNF1, C1QTNF7, C1R, C1S, C3, CACNA2D1, CCDC3, CCL14, CCL21, CDH19, CEL, CELA2A, CELA2B, CELA3A, CELA3B, CEP97, CIAO2A, CLPS, CNPY4, COL12A1, COL16A1, COL5A3, COLEC11, COLGALT1, CPA1, CPB1, CRY2, CTRB1, CTRB2, CTRC, CTRL, CTSL, CTSZ, CXCL14, CYP2E1, DNAJB9, DSE, ERBB3, ERP27, ERP44, F10, F5, F8, FAM177A1, FBN1, FCGR2A, FN1, FSTL1, FSTL4, GLRB, GLS, GP2, GPX4, GRIK2, HCCS, HEXA, HLA-A, HLA-DPA1, IFNAR1, IGF2, IGFBP2, IGFBP3, IGFBP4, IGFBPL1, IGFLR1, IL11RA, IL13RA1, IL32, IL6R, INHBB, IPO9, IRAK3, KANTR, KDM1A, KLK1, LAMA4, LDLRAD2, LGALS3BP, LGR4, LIF, LOXL4, MEIS3, METRNL, MMRN1, MRPL55, MXRA7, N4BP2L2, NAA38, NAGLU, NDUFV1, NGLY1, NOTCH3, NRP2, NT5DC3, NTM, OCLN, OLFM1, PAM, PCSK2, PDIA4, PIK3IP1, PLA2G1B, PLAT, PLXNA1, PNLIP, PNLIPRP1, PNLIPRP2, PRSS1, PRSS2, PRSS3, PTPRC, RAB26, RASGEF1B, RBP4, RDH5, REG1A, REG1B, REG4, SCG3, SECISBP2, SEMA3G, SEPTIN9, SERPINI2, SFRP1, SLC25A14, SLC39A10, SLC8A1, SPG7, SPINK1, ST6GALNAC5, STARD7, STING1, SYCN, TCTN3, TFF3, THY1, TMEM179, TMEM205, TMEM52, TMEM94, TNC, TOR1B, TRIM24, TTC19, UQCC6, VGF, VPS37B, VSIG10
Column: pone.0325672.s011.xlsx-Sheet1-Unnamed_6; pone.0325672.s011.xlsx-Sheet1-Unnamed_7

Paper: PMC12169574
